Paper: PMC8789821
Source: Rummagene, which extracts columns of genes from supplementary tables. Genes are given as human symbols even where the study used another organism, and not in the table's order.

Column: 41467_2022_28106_MOESM7_ESM.xlsx-Fig_5-Fig_5a
Genes (6): GATA4 HNF1B GATA6 CXCR4 SOX17 FOXA2
